Paper: PMC8304255
Gene lists read by software from the paper's tables and supplementary files (Rummagene). Names were converted to human gene symbols, whatever the organism studied; row order is not kept.

Column: life-11-00595.nxml--Gene
Caption: species in wild type EOM samples and 2331 protein species in mdx-4cv EOM samples. **Table 1**  Proteomic identification of sarcomere-associated proteins and related isoforms in mouse extraocular muscleTTNMYH1MYH2MYH3MYH4MYH7MYH8MYH9MYH10MYH11MYH13MYH14MYH15MYL1MYLPFMYL6MYBPC1NEBACTC1ACTBTPM1TPM2TPM3TPM4TNNC2TNNI2TNNT3ACTN1ACTN2ACTN3ACTN4DESVIMPLECCRYABLDB3MYOTSYNE1XIRP1FNLCMYOM1MYOM3CKMAK1FHL1ENO3
Genes (45): ACTN4, TPM4, NEB, MYH2, TNNT3, PLEC, FHL1, MYOM3, MYOT, XIRP1, TNNC2, DES, MYH13, TPM1, ACTB, ENO3, VIM, TPM2, MYL11, TNNI2, MYH11, ACTN3, CKM, CRYAB, MYH14, MYH15, MYH3, MYOM1, ACTC1, SYNE1, TPM3, MYH8, MYH7, MYH10, MYH1, MYBPC1, AK1, MYH9, LDB3, ACTN1, TTN, MYH4, MYL1, MYL6, ACTN2
